Paper: PMC12008844
Source: Rummagene, which extracts columns of genes from supplementary tables. Genes are given as human symbols even where the study used another organism, and not in the table's order.

Column: 12014_2025_9536_MOESM5_ESM.xlsx-SI-PC_proteins_N_72-Gene_name
Genes (72): AKR1B1, AMOTL2, BTN1A1, CBLN4, CCDC134, CCND2, CD38, CLMP, COL9A2, CPLX2, CPXM1, CRACR2A, CYB5R2, DCDC2C, DCUN1D2, DPP6, EGFLAM, EPHA2, EPS8L2, ERCC1, ERN1, FCRLB, FES, FGF9, FLI1, FLT4, FOS, GAD1, GATA3, GFRA1, GFRA2, GPRC5C, HBQ1, HS3ST3B1, HS6ST1, HSPA2, ID4, IGLON5, KAZN, KLK10, KLK13, KLK4, LRRFIP1, LTBP3, MTSS1, MTSS2, NCR3LG1, NELL1, NFKBIE, NPY, NTF4, PCDH7, PCDHB15, PDE1C, PKN3, PODXL, POLR2F, PPIE, PRKRA, RARRES1, RASGRF1, RASSF2, REST, SUSD4, TMEM106A, TNFRSF12A, TP53, TPPP2, VSTM2B, WFDC2, WIF1, ZBTB16

Column: 12014_2025_9536_MOESM5_ESM.xlsx-SII-DEP_p-values_N_736-Assay
Genes (729): AARSD1, ABL1, ACAA1, ACADM, ACOT13, ACP6, ACRBP, ADAM9, ADAMTS15, ADAMTS8, ADCYAP1R1, ADGRE1, ADGRG1, ADM, AGR3, AHSA1, AIF1, AIFM1, AKR1B1, AKT3, ALDH2, ALMS1, ALPP, AMBP, AMIGO2, AMOTL2, ANGPT2, ANGPTL7, ANKRA2, ANKRD54, AP1G2, AP3B1, APBB1IP, APEX1, ARAF, AREG, ARF6, ARG1, ARG2, ARHGAP1, ARHGAP25, ARHGAP30, ARHGAP5, ARSB, ATF4, ATG16L1, ATG4A, ATOX1, ATP1B4, ATP6AP2, ATP6V1D, ATRAID, BAIAP2, BAMBI, BCL2, BCL7A, BCL7B, BEX3, BGN, BIRC2, BRAP, BRD1, BSND, BTC, BTLA, BTN1A1, C4BPB, C9orf40, CA11, CA12, CA14, CA7, CA9, CALB1, CALCOCO1, CAMKK1, CAPG, CAPN3, CASP4, CASP8, CBLN4, CCDC134, CCL8, CCN1, CCN4, CCND2, CCT5, CD101, CD1C, CD207, CD27, CD28, CD300E, CD300LF, CD302, CD33, CD38, CD3E, CD5, CD82, CD86, CDC123, CDC25A, CDC26, CDC27, CDC37, CDC42BPB, CDH22, CDHR2, CDK1, CDKN1A, CDKN2D, CDNF, CEACAM1, CEACAM16, CEACAM18, CEACAM19, CEACAM20, CEACAM3, CEACAM5, CENPF, CEP152, CEP20, CEP290, CEP350, CEP85, CES2, CES3, CETN3, CFC1, CHAC2, CHCHD6, CIAPIN1, CIMIP4, CINP, CIRBP, CLASP1, CLEC6A, CLINT1, CLMP, CMIP, CNPY4, CNTN2, COL24A1, COL4A4, COL9A2, COMMD9, COX5B, CPAP, CPE, CPLX2, CPVL, CPXM1, CRACR2A, CREB3, CREBZF, CREG1, CRH, CRISP2, CRNN, CTSF, CTSV, CWC15, CXCL8, CYB5A, CYB5R2, CYTH3, DAB2, DCBLD2, DCDC2C, DCLRE1C, DCTN1, DCTN2, DCUN1D2, DCXR, DDAH1, DDX1, DHPS, DKKL1, DLL1, DNAJA1, DNAJB1, DNAJB14, DNAJC9, DNM1, DPEP2, DPP6, DPY30, DRC8, DRG2, DSG3, DSG4, DTNB, DTX3, DUT, DYNC1H1, DYNLT3, EDA2R, EDDM3B, EFCAB14, EGFL7, EGFLAM, EIF2AK2, ELOA, ENDOU, ENOPH1, ENSA, ENTPD2, EPGN, EPHA2, EPN1, EPS8L2, ERBB2, ERBB4, ERBIN, ERCC1, ERI1, ERN1, ERP44, ESPL1, EVI2B, EVPL, F3, FAM13A, FAM171B, FAM3B, FAM3D, FCGR2B, FCRLB, FEN1, FES, FGF21, FGF23, FGF7, FGF9, FGFBP1, FGFR2, FKBPL, FLI1, FLT1, FLT3, FLT4, FMR1, FNTA, FOLR1, FOLR3, FOS, FOXO3, FURIN, FUS, FUT1, FXN, GABARAP, GABARAPL1, GAD1, GADD45B, GAGE2A, GALNT10, GALNT2, GALNT7, GAS2, GATA3, GCG, GCNT1, GFAP, GFER, GFOD2, GFRA1, GFRA2, GH2, GIMAP8, GIPC3, GJA8, GLIPR1, GLYR1, GNE, GORASP2, GPA33, GPC1, GPD1, GPHA2, GPIHBP1, GPR15LG, GPRC5C, GRPEL1, GRSF1, GSAP, GSTA3, GTF2IRD1, GUCY2C, H2AP, HAGH, HAO1, HAVCR1, HBEGF, HBQ1, HDDC2, HDGF, HGS, HMBS, HMMR, HPGDS, HRAS, HS3ST3B1, HS6ST1, HSPA2, HSPB6, HTRA2, ICOSLG, ID4, IDO1, IDUA, IFI30, IFIT1, IFIT3, IFNAR1, IGF1R, IGLON5, IGSF3, IKZF2, IL13RA1, IL22, IL25, IL2RG, IL3, IL6, IL9, IMMT, INPP1, INPPL1, INSL4, INSL5, IQGAP2, IST1, ITGAV, ITGAX, ITGB1BP1, ITGB5, ITGB7, ITIH5, IZUMO1, JMJD1C, JPT2, KAZALD1, KAZN, KDR, KHDC3L, KIAA1549, KIAA1549L, KIAA2013, KIFBP, KIR2DL2, KIR2DL3, KIR2DS4, KIR3DL1, KIR3DL2, KLK1, KLK10, KLK11, KLK12, KLK13, KLK14, KLK15, KLK4, KLK6, KLK8, KRT18, L1CAM, LACRT, LAG3, LAMTOR5, LARP1, LAT2, LEFTY2, LHB, LMNB1, LMOD1, LPCAT2, LRIG1, LRP1, LRRC25, LRRC37A2, LRRFIP1, LSM1, LSM8, LTA4H, LTB, LTBP3, LUZP2, LYAR, LYN, LYPD3, LYPD8, LYZL2, MAEA, MAGEA3, MAGED1, MAMDC4, MANEAL, MANSC1, MAP2K1, MAP3K5, MAPK13, MAPKAPK2, MAPRE3, MAVS, MCTS1, MDK, MED18, MEP1A, METAP2, MIA, MINDY1, MLLT1, MME, MMP12, MNAT1, MOG, MORF4L1, MORF4L2, MORN4, MPI, MPRIP, MRPL52, MSLN, MSRA, MTHFSD, MTIF3, MTSS1, MTSS2, MTUS1, MUC16, MUCL3, MYH7B, MZT1, NACC1, NAMPT, NAP1L4, NBL1, NCR3LG1, NCS1, NDST1, NDUFB7, NDUFS6, NECTIN4, NEK7, NELL1, NENF, NFKB2, NFKBIE, NFU1, NHERF2, NINJ1, NMI, NMRK2, NPTN, NPY, NT5E, NTF4, NUBP1, NUCB2, NUDT16, NUDT2, OFD1, OGA, OGFR, OGT, OMG, OPTC, OTUD6B, P4HB, PAFAH2, PAIP2B, PALM, PARD3, PBK, PBXIP1, PCDH7, PCDH9, PCDHB15, PCNA, PCSK7, PCYT2, PDCD1, PDCD1LG2, PDCL2, PDE1C, PDGFC, PDIA2, PDIA5, PDP1, PDXDC1, PFDN4, PFKFB2, PHLDB1, PHLDB2, PITHD1, PKN3, PLA2G15, PLXDC1, PODXL, PODXL2, POLR2F, PPIE, PPM1A, PPME1, PPP1CC, PPP1R12A, PPP1R12B, PPP2R5A, PPY, PQBP1, PRAME, PRC1, PRDX6, PRKRA, PRTG, PRUNE2, PSAPL1, PSCA, PSMA1, PSMC3, PSMD9, PSRC1, PTPRH, PTPRK, PTTG1, PVALB, PXDNL, RAB2B, RAB44, RABEPK, RAD23B, RAD51, RALY, RANGAP1, RAPGEF2, RARRES1, RASGRF1, RASSF2, RBM25, RBP2, RBP5, RBP7, RCC1, REG3G, REST, RET, RFC4, RGL2, RIGI, RILP, RNF4, RNF41, RNF43, RP2, RPE, RRM2, RRM2B, RSPO3, RTBDN, RTN4R, RUVBL1, S100A12, S100A3, S100A4, SAP18, SAT2, SCAMP3, SCG2, SCLY, SCP2, SCRIB, SDCCAG8, SDHB, SEMA4C, SEPTIN7, SEPTIN9, SERPINA9, SERPINH1, SERPINI2, SEZ6L, SEZ6L2, SF3B4, SFTPA1, SFTPA2, SH2B3, SH3BP1, SH3GL3, SHC1, SHPK, SIAE, SIGLEC6, SIGLEC9, SIRT2, SLAMF6, SLAMF8, SLC13A1, SLC28A1, SLC34A3, SLIRP, SLITRK2, SLK, SLMAP, SMAD1, SMAD2, SMAD3, SMAD5, SMC3, SMNDC1, SMOC1, SMPDL3B, SNAP29, SNX18, SNX2, SORCS2, SORD, SPARC, SPINK6, SPINT3, SPRING1, SPRR1B, SRC, SRP14, SSH3, SSNA1, ST3GAL1, STAM, STAT5B, STAU1, STOML2, STX16, STX4, STX6, STXBP3, SUGP1, SUGT1, SUSD4, SWAP70, TAB2, TACC3, TACSTD2, TADA3, TAFA5, TAGLN3, TAP1, TARS1, TBC1D23, TBL1X, TCP11, TDP1, TEK, TET2, TFPI2, TG, TGFB2, TGFBR2, THAP12, THTPA, TIGIT, TJAP1, TK1, TLR2, TMED1, TMED8, TMEM106A, TMOD4, TMPRSS15, TNF, TNFAIP2, TNFRSF12A, TNFRSF19, TNPO1, TOP1, TOP1MT, TP53, TPMT, TPPP2, TPRKB, TRDMT1, TRIAP1, TRIM24, TRIM25, TRIM26, TRIM58, TSPAN8, TXK, TXNDC15, UBAC1, UBE2B, UFD1, UNC79, UNG, UPK3BL1, USO1, USP25, UXS1, VAT1, VCPKMT, VEGFC, VMO1, VNN2, VPS28, VPS37A, VPS4B, VPS53, VSIG10, VSIG2, VSTM2B, VTCN1, VWA1, VWA5A, WDR46, WFDC1, WFDC12, WFDC2, WIF1, XCL1, XPNPEP2, YARS1, YES1, YJU2, ZBTB16, ZFYVE19, ZNF75D, ZNF830, ZNRD2, ZNRF4, ZP4

Column: 12014_2025_9536_MOESM5_ESM.xlsx-SIII_Metastatic_V_Local_N_20-Assay; 12014_2025_9536_MOESM5_ESM.xlsx-SIV-mHSPC_Vs_mCRPC_N_20-Assay
Genes (20): ABL1, BAMBI, CDC26, CHCHD6, EDA2R, EFCAB14, FOLR1, GFER, GFRA1, IL6, IMMT, LUZP2, MANSC1, NCS1, NFU1, PALM, PHLDB1, PODXL2, RRM2, TRIAP1
